Gene lists read by software from the paper's tables and supplementary files (Rummagene). Names were converted to human gene symbols, whatever the organism studied; row order is not kept.

Genes (5): FN1, IGF2BP1, LEF1, SNAI2, CDH1
Column: gkt410.pdf-116-VCL_1

Genes (6): CTNNB1, SNAI2, VIM, IGF2BP1, LEF1, HSPB1
Column: supp_gkt410_nar-02409-v-2012-File003.pdf-6-VCL
Caption: Supplementary Data

Genes (5): HSPB1, IGF2BP1, VIM, VCL, CDH1
Column: supp_gkt410_nar-02409-v-2012-File003.pdf-9-Unnamed_1
Caption: Supplementary Data

Paper: PMC3711427
